Paper: PMC6520238
Gene lists read by software from the paper's tables and supplementary files (Rummagene). Names were converted to human gene symbols, whatever the organism studied; row order is not kept.

Column: v1.xml-Table_3-Gene
Genes (8): SOX2, NANOG, TBXT, FGF8, HOXC9, CDX2, NKX1-2, WNT3A
